Paper: PMC11364050
Source: Rummagene, which extracts columns of genes from supplementary tables. Genes are given as human symbols even where the study used another organism, and not in the table's order.

Column: mmc2.docx-1-Genes
Genes (6): PFKP, SLC2A1, PKM, LDHA, HK1, GAPDH
